Paper: PMC11579321
Source: Rummagene, which extracts columns of genes from supplementary tables. Genes are given as human symbols even where the study used another organism, and not in the table's order.

Column: 41467_2024_54188_MOESM4_ESM.xlsx-9-Unnamed_4
Genes (43): AKAP17A, ARSH, TSPY10, GYG2, NLGN4Y, IL9R, MXRA5, CFAP251, ARPC1A, DHRSX, GPR143, SLC25A6, STS, TSPY9, BCOR, HSFY1, PNPLA4, SHOX, IL3RA, ZFY, PRAME, POMT1, AMELY, USP9Y, ASMT, DDX3Y, UTY, P2RY8, ARSL, PLCXD1, SRY, CD99, PTPA, UBA1, PUDP, TSPY4, ANOS1, TSPY1, ZBED1, ASMTL, TBL1Y, GTPBP6, SHROOM2

Column: 41467_2024_54188_MOESM4_ESM.xlsx-12-Unnamed_8
Genes (23): RPL21, RPL10A, ST13, FSCB, IGFN1, MGAM2, PGAM1, GSDMA, MAP6, MUCL3, FBXW12, ARPC5L, YPEL1, MEIOC, SLC24A1, AOC1, RBM7, SBSN, SRP9, DSPP, ZAN, RPS24, FGFBP1
